Paper: PMC10557488
Source: Rummagene, which extracts columns of genes from supplementary tables. Genes are given as human symbols even where the study used another organism, and not in the table's order.

Column: Data_Sheet_1.docx-0-Gene
Caption: previously been related to COVID-19, the coagulation cascade and the metabolism of COVID-19 treatments (**Supplementary Table S1**)  Click here for additional data file
Genes (50): ABCB1 ABO ACE ACE2 ADAM17 AGT BSG CCL2 CCL5 CD14 CD69 CLEC2D CRP CSF3 CXCL1 CYP2C19 CYP2C9 CYP3A4 CYP3A5 CYP4V2 DPP4 ENOX1 EPHX1 F11 FGG G6PD IFITM3 IFNL3 IL10 IL13 IL17A IL1B IL1RN IL6 IL6R KCNMB1 LZTFL1 MTHFR NLRP3 PEAR1 PTGS1 SLCO1B1 TLR1 TLR2 TLR4 TLR9 TMPRSS2 TNF TRAF3IP2 VDR

Column: Data_Sheet_1.docx-1-Gene
Caption: previously been related to COVID-19, the coagulation cascade and the metabolism of COVID-19 treatments (**Supplementary Table S1**)  Click here for additional data file
Genes (17): C3 CFB CFH CFHR1 CFHR3 COLEC11 GGCX OAS1 SERPING1 SOCS1 STAT1 STAT4 TLR7 TYK2 VIP VIPR1 VIPR2

Column: Data_Sheet_1.docx-2-Gene
Caption: previously been related to COVID-19, the coagulation cascade and the metabolism of COVID-19 treatments (**Supplementary Table S1**)  Click here for additional data file
Genes (22): C3 CFB CFH CFHR1 CFHR3 COLEC11 CXCL1 GGCX HMOX1 OAS1 SERPING1 SOCS1 STAT1 STAT4 TLR7 TMPRSS2 TNF TRAF3IP2 TYK2 VIP VIPR1 VIPR2
